Paper: PMC11750730
Source: Rummagene, which extracts columns of genes from supplementary tables. Genes are given as human symbols even where the study used another organism, and not in the table's order.

Column: dddt-19-303.nxml-Table_2-Gene
Genes (6): TBX21, IL6, TJP1, IL17A, IL10, IL4
